Source: Rummagene, which extracts columns of genes from supplementary tables. Genes are given as human symbols even where the study used another organism, and not in the table's order.

Genes (5): IFIT2, IFIT5, GAPDH, IFIT3, IFIT1
Column: Table_1.docx-0-Gene
Caption: studies (Tan et al., 2012). Primer sequences used in this study are compiled in **Supplementary Table S1**  qPCR Primers  Click here for additional data file

Paper: PMC6797949
